Paper: PMC7478891
Source: Rummagene, which extracts columns of genes from supplementary tables. Genes are given as human symbols even where the study used another organism, and not in the table's order.

Column: elife-54383-supp3.docx-0-Gene; elife-54383-supp6.docx-0-Gene
Caption: expression profile of skin fibroblasts (N = 6 donors) vs. primary SMCs (N = **3**)  Details on clustering analyses comparing induced vs primary cells.This dataset refers to data presented in Figure 1G and I
Genes (6): CDH5, FLT1, KDR, NECTIN3, ROBO4, TJP2

Column: elife-54383-supp5.docx-0-Gene; elife-54383-supp2.docx-0-Gene
Caption: = 6.7 and iVECs (log2FC = 4) compared to fibroblasts, although at different levels (**Supplementary file 5**)  Cell identity gene analysis in reprogrammed cells.The table collects relevant information on key cell identity genes expressed by reprogrammed and primary cells
Genes (11): CDH5, FLT1, KDR, NECTIN3, PECAM1, ROBO4, SNAI2, TEK, TJP1, TWIST1, TWIST2
